Paper: PMC5668506
Source: Rummagene, which extracts columns of genes from supplementary tables. Genes are given as human symbols even where the study used another organism, and not in the table's order.

Column: TCA-8-693.nxml--Gene
Caption: non‐smoking 60‐year‐old woman was diagnosed via a left supraclavicular lymph node biopsy in December 20**1**  Gene analysis of primary adenocarcinoma and secondary lung sarcomatoid carcinoma from surgical resection (July 2016)AdenocarcinomaEGFRBCL2L2FANCLARFRP1TGFBR2TRRAPFLT1NF1TBX3SMOCDK4MDM2AKT2CICGNASFANCENOTCH4
Genes (17): AKT2 ARFRP1 BCL2L2 CDK4 CIC EGFR FANCE FANCL FLT1 GNAS MDM2 NF1 NOTCH4 SMO TBX3 TGFBR2 TRRAP
